Gene lists read by software from the paper's tables and supplementary files (Rummagene). Names were converted to human gene symbols, whatever the organism studied; row order is not kept.

Genes (9): ANG, BGLAP, EMCN, GAPDH, IBSP, PECAM1, RUNX2, VEGFA, VWF
Column: BMRI2022-4006184.nxml--Genes
Caption: qPCR assays. The forward and reverse primers used in this study are shown in **Table 1**  The quantitative real-time polymerase chain reaction primer sequencesVEGFCD31ANGEMCNVWFGAPDHALPBSPOCNRUNX2

Paper: PMC9279053
